Paper: PMC11061611 (part 2 of 10)
Source: Rummagene, which extracts columns of genes from supplementary tables. Genes are given as human symbols even where the study used another organism, and not in the table's order.

Column: cd-23-0857_table_s4_suppst4.xlsx-B_F2-pB24_FU2_shared_ISG_MHCII
Genes (96): HVCN1 LYL1 HES1 RPL34 IFITM2 C1orf162 TUBA1A COL19A1 EIF1B ARRDC2 SELL SNN PPP1R18 CALHM6 HLA-DRB5 PARP15 RGS19 RPS26 FOXP1 STK17A VPREB3 BLK BHLHE40 RPL11 HLA-DQA1 HLA-DQA2 AFF3 PHACTR1 LAPTM5 SYS1 CHPT1 FCER2 CD52 PTPRC BANK1 LRRFIP1 LY86 TOMM7 CD1C SYPL1 SMAD7 RPL39 PHF23 HLA-DPB1 ARHGAP24 RBM38 DDAH2 BTG1 RPS21 FTH1 RUBCNL ARL4C NIBAN3 TGIF1 HLA-DQB1 RPS12 LYSMD2 NAPSA S1PR1 IL16 HLA-DRB1 TGFBR2 PLEKHO1 RPS23 CXCR4 CXCL16 SASH3 TAMALIN HLA-DPA1 PMEPA1 PDLIM1 RASGRP2 SNX2 MGAT5 RPL32 MS4A1 HLA-DMB RPL38 COMMD6 FAM43A RPL30 CD37 HLA-DMA CD74 SESN3 RPS29 LFNG VAV3 SF1 LTB RPL37 MBP FCMR HLA-DRA RPS25 RPS27

Column: cd-23-0857_table_s4_suppst4.xlsx-B_normal-pB1_N
Genes (74): TFAP2A TRIM74 PDGFB COL4A1 SEMA3C NAALADL2 FOXD3 PLSCR4 NEURL1B BICC1 MEIS3 IL1RAPL2 RIMS1 CCN1 ASAP2 ADGRB3 PCSK2 KCTD15 FBXL7 ADAMTS8 CDH19 SEMA6D SORCS1 STARD13 MXRA8 NRG1 ZNF704 SH3RF3 NLGN4X DLC1 COL5A2 DZIP1L AGAP1 RASGEF1C NTN4 ATP7B RUSC2 NTM CBS P3H2 SCN7A KCNK5 NRXN1 KCNIP4 COL15A1 MPZ PGR PDE9A PLEKHA5 PLXDC2 TRHDE GFRA1 SYN3 CDH11 FRMD4A FRMD5 CADM2 KCNS3 SHISA9 ELN A2M PAPPA ZNF536 PRDM16 PDZRN3 ANK2 SCN9A SLC35F1 XKR4 COL8A1 CHST9 LGI4 FIGN ATOH8

Column: cd-23-0857_table_s4_suppst4.xlsx-B_normal-pB2_N
Genes (94): TNFRSF12A TRIB1 NFKB2 MAP2K3 SERPINB9 INSIG1 DNAJB9 YPEL5 IFNGR2 UBE2H ODC1 CTSZ TAGLN2 IL23A NFKB1 CSRNP1 APOBEC3B LGALSL TUBB4B AHNAK SAT1 BASP1 NR4A1 ISG20 PPIF MAP3K8 ANXA2 PIM3 SOD2 EIF4E PNP BCAR3 HMCES TNFAIP3 FGL2 SELENOK ICAM1 ANKRD28 ARID5B KLHL21 GLA CFLAR PLAUR DDIT4 RGCC SLAMF1 TRPV3 AQP3 KMO ZNF331 LMNA ARF4 CDKN1A SQSTM1 PDE4B BIRC3 TPM4 NFKBIA GADD45A DDX5 CD55 WDR74 STX11 JUND EZR DRC9 KDM6B BACH1 TGFB1 LPXN EIF4A3 RRAD MAFF ZNF165 MXD1 DUSP5 IFFO2 CYRIA RAB30 VIM FOSL1 MKNK2 SIAH2 NINJ1 ODAPH TRAF1 TEX14 UBC SRGN PELI1 PPP1R15A H3-3B TNFRSF18 MCL1

Column: cd-23-0857_table_s4_suppst4.xlsx-B_normal-pB3_N
Genes (92): HRK MYO1E ALOX5AP CCDC85A VNN2 HLA-DMA MFHAS1 S100Z RCSD1 RHOH RMI2 ELL3 LIMD2 IRAG2 FAM170B RFTN1 IRF8 GCHFR BIK LPP BMP7 BCAS4 METRNL ANKRD13A TMC5 SUSD3 OGG1 SPI1 RASAL1 SLC2A5 RBBP7 TCL1A MEF2B ST14 ZNF804A RAPGEF5 SOCS1 TMEM123 UCP2 MME SMAD9 GGA2 ABR BPTF DMD A4GALT PARP1 FGD6 RBM38 P2RY8 BCL7A ACSF3 MYBL1 MARCKSL1 CLEC2D SORL1 H3-3A METAP2 CD9 CTPS2 CD79B SUGCT CCDC88A SEC14L1 HMGN1 CYS1 DTX1 RGS13 EML6 DCAF12 PTPN18 BACH2 CXCR5 RRM2B POU2F2 S1PR2 JAK1 PALD1 CD22 SLC1A1 AFF2 SLBP PALLD BCL2L11 KANK2 SERPINA9 MTA3 ACY3 NEIL1 COL9A3 LHFPL2 ETS1

Column: cd-23-0857_table_s4_suppst4.xlsx-B_normal-contaminant
Genes (80): CD7 KLHL4 KLRD1 SEMA3F PPP2R2B KRT81 GGT6 KLRC4 MATK IFITM2 CD3E GIMAP4 SLC4A4 GZMA CD8A GNLY SLA2 C1orf21 PI3 SYCE2 ZNF683 GZMK GIMAP5 GIMAP7 SAMD3 LDB2 KIR2DL4 SH2D2A CCL18 CD5 CD8B NDNF XCL1 KIR2DL3 ICOS TNFSF14 FYB1 CCL5 LAG3 KLRC1 TOGARAM2 XCL2 APBA2 FCER1G PRF1 AOAH MAN1C1 ZNF726 SH2D1A DTHD1 GZMH IL32 GZMB SLC27A2 FASLG THEMIS RTP5 CD3G NKG7 EOMES TIGIT CD247 TNIP3 GRAP2 IFITM1 ACOT7 TCEAL2 MARCHF10 CD2 APOBEC3H CASTOR1 ITGA1 CST7 KLRF1 APOC2 SH2D1B GZMM CD3D CXCR6 NAGS

Column: cd-23-0857_table_s4_suppst4.xlsx-B_normal-pB5_N
Genes (96): NDC80 KIF14 CDCA8 NUF2 MAD2L1 KPNA2 CENPE RUMY2 KIF23 PRC1 KIF20A CKAP2 NCAPH AICDA KIF11 TACC3 NUSAP1 CDKN3 ASPM BUB1 FOXM1 TUBA1C OIP5 DEPDC1B SPC24 CKS1B GAS2L3 CEP55 AURKA ECT2 HMMR GPSM2 PALLD BUB3 TUBB ARHGAP11A HMGB2 ZNF385B AURKB ANP32E NCAPD2 HASPIN CENPI JPT1 H2AZ2 MKI67 CFAP73 PSRC1 CDCA2 TUBA1B CALM2 NEK2 HJURP DLGAP5 CDC20 SGO2 UBE2C BIRC5 SKA2 PTTG1 RAD21 TG CCNB2 CENPA CKS2 SPAG5 HMGN2 CENPF CDC25C TPX2 PLIN3 SMC4 CDCA3 ARL6IP1 STMN1 INCENP DEPDC1 PRKAR2B CCNA2 KIFC1 RDM1 TROAP GTSE1 SGO1 KIF2C TTK NCAPG NUCKS1 CKAP2L PLK1 TOP2A CDC25B KIF4A CDK1 CCNB1 KIF18B

Column: cd-23-0857_table_s4_suppst4.xlsx-B_normal-pB7_N
Genes (90): COL1A1 LVRN COL22A1 OLFML3 MAMDC2 PDZRN3 ADAM33 EMP2 FN1 HECW1 COL12A1 CYP27A1 PRSS2 PREX2 SERPING1 KITLG LAMA4 PRRT1 BARX1 METTL24 PLXDC1 EPHA2 SHANK2 COMP MEIS3 CALD1 ADAMTS2 MMP11 COL4A6 BMP4 TMEM176B CCDC80 GXYLT2 ZNF423 MXRA8 PTGDS SYNE4 RBMS3 CCDC74B COL4A5 FBLN1 ABI3BP ADAMTS1 YAP1 C3 MMP2 C12orf56 NBL1 RND3 IGFBP7 IRAG1 ECM1 SPARC PMP22 CXCL14 COL3A1 LUM MFAP4 C1S DCN COL6A1 CIBAR1 POSTN TNFRSF6B SOD3 VSTM2A COL1A2 TUSC3 COL23A1 PRSS55 COL16A1 VIPR2 ITGA11 CLEC3B MXRA5 LY6H COL4A1 RBPMS RARRES2 MATN2 ENHO FOXF2 HTRA1 CHRD COL6A2 DPT COL5A1 TMEM176A HAP1 TIMP3

Column: cd-23-0857_table_s4_suppst4.xlsx-B_normal-pB8_N
Genes (70): GLUL SPRY4 SH2D7 PSTPIP2 PCSK5 KALRN DPYSL3 ELF3 GDF15 HEPACAM2 TRPM5 PTGFRN TNFRSF10C PVR CLDN4 MYCL TMPRSS6 TREH MSX2 VIPR1 CEACAM19 PLXNB1 COL27A1 KLK11 GGT5 KLK13 PKDCC SH2D6 ACOX2 BNIP5 NYNRIN B4GALNT4 KLF1 ABCA13 TMEM158 ANKRD18A HTR3E GABRP CCSER1 CD300LF FRRS1L C2CD4B MROH7 CDC42BPA CLDN7 LIPG AOC1 GATA4 CDCP1 KRT18 SEMA4G GLP1R PLD1 FAM110C TSPAN15 TIMP3 SH3BP4 FUT2 ITPRID1 TSSK3 POU2F3 GTF2IRD1 ADGRG6 HOXB9 SEMA3F ITSN1 OGDHL CIART KCNQ4 PLEKHG3

Column: cd-23-0857_table_s4_suppst4.xlsx-B_normal-pB9_N
Genes (79): DUSP1 IER5 CITED2 NRARP ZNF296 SRSF2 H2AC17 MYLIP SRSF7 NR4A1 RGS1 RASD1 HSPA1L JUNB GADD45B UBB HSPA1B EGR1 BAG3 TUBB4B RSRP1 H2BC11 PPP1R15A FOS HSPB1 HEXIM1 DUSP2 HSP90AB1 IER2 FOSB NXF1 RND1 UBE2S SGK1 CDKN1A H4C8 HSPA8 H2AX KCTD12 HSPA6 IER5L BTG2 IER3 H3-3B H2AC11 H2AC25 ZC3H12A POU3F1 SERTAD1 DNAJB4 H2BC12 H2AC19 DLL4 H2BC18 HSP90AA1 INTS6 JUN PLK2 MIDN H2AC8 H2BC26 EIF4A3 RHOB SOCS3 NFKBIZ HBEGF SNAI1 ATF3 ID2 ARL4D ANKRD37 H2BC9 HSPA1A HSPH1 KLF2 DNAJB1 ZFAND2A NEU1 NFKBIA

Column: cd-23-0857_table_s4_suppst4.xlsx-B_normal-pB10_N
Genes (98): DNMT1 CHAF1B CHAF1A MYBL2 PGAM1 UBE2T MACROH2A1 H2AZ1 MCM6 TCF19 DSCC1 RAD54L MCM10 H3C2 TRIP13 SET FEN1 GMNN YBX1 H4C3 HNRNPAB GINS2 RFC2 CDT1 RAN PKM HELLS MAD2L1 CENPM PCLAF PKMYT1 HMGB1 FANCI LSM4 WDR87 RRM1 C1QBP EIF5A PTMA UHRF1 CDCA7 H1-5 DUT ASF1B FABP5 PAICS CDCA5 TFDP1 RAD51 ATAD2 E2F1 ENO1 EXO1 LIG1 TPI1 LDHA SLC25A5 NPM1 TUBA1B MCM4 SLC43A3 CLSPN E2F8 BRCA1 MCM5 NASP CDC6 RFC4 ALYREF WDR76 DNAJC9 TYMS DEK HMGA1 PRKDC CENPU MCM7 RRM2 MCM2 CDC45 TUBB CDC25A DTL ORC1 FAM111B HMGN1 RANBP1 UNG PPIA GAPDH ESCO2 CHEK1 LMNB1 MCM3 TK1 SNRPG PCNA ZWINT

Column: cd-23-0857_table_s4_suppst4.xlsx-B_normal-contaminant_1
Genes (87): ANXA1 CD247 L1TD1 IL2RB SPAG5 ARHGAP19 PLCB1 CD5 TMIGD2 NPAS2 AUTS2 HMMR SIRPG CD40LG MSC S100A4 ARPC1B CD7 ARHGDIB CD3D UBASH3A GPR27 CD4 LRP12 SMIM3 CD3G SPC25 S100A6 CXCR6 CLEC12A CMTM8 PRKCQ JAML ZAP70 TUBB CD2 TUBA1C SYTL3 TGFBI TOP2A BCL6B KIF23 FYB1 PCLAF FYN RGL4 DPP4 EVA1C STMN1 FAM241B COL5A3 LCK OTULINL CTLA4 PFN1 TMPRSS6 CD6 KLRB1 TOGARAM2 PROK2 CAPSL RHNO1 LRRN3 IL26 LRRC49 IL18RAP CLEC7A CNIH2 FSD1 IL32 IL1R1 TMEM240 CD96 GAL3ST2 CEBPD RNF157 TNFRSF25 STARD6 ARHGEF39 TRAT1 NUSAP1 TYMS RORC KIF4A C21orf58 C11orf96 CD3E

Column: cd-23-0857_table_s4_suppst4.xlsx-B_normal-pB12_N
Genes (92): CXCL12 FXYD6 BCAM NRP1 CCN3 TCIM TJP1 IGFBP2 COX7A1 RAMP2 PGM5 ELOVL7 GHR PCDH17 NHSL2 CD34 CLEC3B CTDSPL HDGFL3 TEAD4 TCF15 SEMA3G AQP1 TRIL PLVAP GUCY1B1 EMCN KITLG PARVA KANK3 DOCK1 NES NLGN2 LIMCH1 FOXC1 IGFBP3 HSPG2 CDA FAM107A SOX18 FLNC PPP1R14A RBP5 FRMD4B COL15A1 GNG11 TM4SF1 STING1 MMRN2 OSMR NFIB KDR TNFRSF19 EGFL7 RARB IGFBP7 GIMAP7 ADGRL4 VWF FOXF1 HIGD1B LAMA4 GPR4 NHERF2 RAMP3 PALMD VWA1 ISLR CD36 PODXL ACVRL1 SPARCL1 PROS1 ANKRD65 ARHGAP29 ECSCR PPIC TMEM204 TM4SF18 DENND2A ABO CAVIN3 A2M COL4A1 FBXO17 RBP7 MGP TIE1 MAOA FAM110D NPDC1 NKX2-3

Column: cd-23-0857_table_s4_suppst4.xlsx-B_normal-pB13_N
Genes (99): CD53 CCR6 WSB1 MAP4K4 SH3BGRL3 HLA-DRB1 NFKBID TNFRSF1B MS4A1 NR4A3 SNX9 BANK1 PIKFYVE ITGAX PLEKHO1 YWHAZ CCR7 RGS19 COTL1 MYH9 TRAF4 LFNG SPIB LDLRAD4 RASGRP2 CD83 SFPQ ARPC1B PPP1R18 FCRL4 IRF2BPL RIPOR2 CD52 CXCR5 PTPRC CHORDC1 RPS27 PARP15 HLA-DQA1 HLA-DRB5 MYL12A TSPAN33 IFI30 BTG1 SP110 RHOG ARL6IP5 HLA-DQB1 CMTM6 VASP SLC2A3 HLA-DQA2 KMT2E ARHGAP24 TMSB4X MTPN CYBB SKIL SNX2 KDM6B HLA-DMB IFITM2 CD19 RAC2 LRRFIP1 CREM CAPG CD82 NAPSA SWAP70 HLA-DPA1 TAMALIN FCMR HLA-DMA BCL2A1 ACP5 RASSF2 CNN2 RUNX3 HLA-DPB1 CD37 GPSM3 PLD4 PDE7A BHLHE40 LTB CHD1 LY86 LYN SESN3 REL CD74 LCP1 SEMA7A LAPTM5 RILPL2 CXCR4 CD40 HLA-DRA

Column: cd-23-0857_table_s4_suppst4.xlsx-B_normal-pB14_N
Genes (100): CLPTM1L CNPY2 RPLP0 GSTP1 LMAN2 RPL36AL CHID1 SSR3 TMEM208 SSR2 P4HB ERGIC3 SEC62 JSRP1 SELENOM LMAN1 TECR ARSA UBE2J1 SDF2L1 TNFRSF17 DNAJB11 TXNDC5 UQCRQ DNAJC1 TMED10 SPCS1 DERL3 TENT5C TRAM1 HLA-C MZB1 SPCS3 ITM2C BSCL2 HM13 NDUFB4 SELENOS CD63 COX5A EDF1 REEP5 ATRAID COPE DDOST PDIA6 CCR10 KRTCAP2 SEC61G PRDX4 TMBIM6 SERP1 MIF SRM JCHAIN EEF1D HSP90B1 SEC11C SUB1 LIME1 XBP1 CHPF SEC61B JTB GUK1 CUTA RPN2 CRELD2 DAD1 PHPT1 SIL1 PPIB RPN1 PDIA4 ERLEC1 LGALS1 KDELR1 CYBA TXNDC15 B2M TMEM258 ICAM2 NME2 NDUFB11 TMEM59 MYDGF RRBP1 PLPP5 MANF FKBP11 TXNDC11 SSR4 OSTC RPLP1 KDELR2 SPCS2 NPC2 OST4 RABAC1 MLEC

Column: cd-23-0857_table_s4_suppst4.xlsx-B_normal-pB15_N
Genes (88): ORM2 TOX3 SPDEF IGFBP2 SLC1A3 S100A6 S100P LIFR ESRP1 LARP6 ATP4A PIGR PSCA LYZ DIO2 ST6GALNAC1 REG4 TCN1 CDC42EP5 TMPRSS2 CBLIF TMEM92 SLC4A4 WIPF3 EHF CTSE COL4A5 ADIRF KRT8 LGALS3BP AKR7A3 TMPRSS3 EPN3 KRT19 ATP4B PHGR1 S100A14 ARHGEF4 SMIM22 IGF2BP2 TFF1 PRAP1 AGR2 LHFPL7 PPARGC1A SIGLEC11 ALDH1A1 TRIM50 C7 IFI27 CPA2 TPPP3 PRSS8 SLC44A4 PRSS23 LCN2 TSPAN8 MUC5AC SPINK1 LGALS4 RNASE1 FXYD3 AP1M2 DAGLA NCKAP1 TMEM171 SLC60A1 C19orf33 ANPEP GSTA1 TFF2 GPX2 VSIG2 TACSTD2 ESRRG TFCP2L1 FAM3B FOLR1 MYO10 MMP15 SMIM24 SHC2 MXRA5 SERPINA4 FABP1 GASK1B RBPMS2 KRT20

Column: cd-23-0857_table_s4_suppst4.xlsx-Epithelial_B-pEpi1_B_shared_FU2
Genes (86): CR1L LYL1 SLC4A1 NANOGP8 SNCA TRIM10 GATA1 GFI1B SLC6A9 EIF2AK1 HBD PHOSPHO1 PIM1 CA1 ORC1 TBCEL CD36 SLC14A1 ANK1 SPTA1 TMOD1 HEMGN NINJ2 TSPO2 TMCC2 ALAS2 GYPB OSBP2 FECH EPB42 KLF1 SLC25A39 SLFN14 KAT2B TENT5C ART4 TRIM58 SMIM1 FLACC1 TNS1 IKZF1 SLC25A37 SPTB GYPA CDKN2D HBM GYPC NFE2 TAL1 STRADB HBA1 MIMS2 CLIC2 HBB RFESD TRAK2 GYPE RHAG ARG1 ERMAP BNIP3L ANKLE1 EPOR STOM HMBS ITGA4 MFSD2B CKAP2 AHSP MPP1 RNF144A ACKR1 BPGM ACSL6 FAM234B RBM38 LY9 HBA2 RHD HBQ1 TUBB1 CENPE JAZF1 NCOA4 H3C2 ZEB2

Column: cd-23-0857_table_s4_suppst4.xlsx-Epithelial_B-pEpi2_B_shared_FU1
Genes (91): TMEM123 MYBPC1 AMDHD2 MCUR1 PCSK1N PTGER2 ERBB2 PGAP3 CXCL5 IFI6 APOBEC2 ULK4 COA4 CTSA ATP6AP2 G6PD GNPTG DAB2 CLPTM1L ZDHHC24 MAGEA4 LAPTM4B TRAK1 APLP2 GRB7 MAGEA6 SLC12A7 SFTA2 NDUFC2 MIEN1 C2 CTNNB1 ERGIC3 CHKA CCL28 PRSS23 CDK12 SCPEP1 EPHX1 TMEM45B GPAA1 DRAM1 POLD4 YAP1 ENC1 PRPS2 MAGEC2 DKK3 TACC1 ARPC1B LAMP2 CLU LAMTOR1 PIGR TPP1 DYNLT3 FBXL20 MAGEA12 NME3 RGS5 SPTSSA CTSB CLDN2 STEAP2 F5 METTL27 MED1 CASK CST3 LAMP1 STARD3 HEXB TNFRSF12A CSAG1 ITM2A ATP6AP1 GSTP1 LY6E PRDX4 DHRS2 DAP CTAG2 BCAP31 GATM SERPINA4 CYP51A1 PF4 FDFT1 KCNE3 ZG16B BRI3

Column: cd-23-0857_table_s4_suppst4.xlsx-Epithelial_B-pEpi3_B_shared_FU2
Genes (100): LIMA1 RER1 UQCRFS1 ANXA4 ATP5MC3 COX6B1 OCIAD2 CALM1 PLBD1 CIB1 S100A10 CYP2S1 TSPO SPCS1 SLC16A5 AGR3 SERPINB6 PSMD8 PLA2G10 YIF1A NANS SCP2 TSPAN3 NME2 RABAC1 CALML4 MLPH KRT8 ECH1 COTL1 SLC25A3 MGST3 AP1M2 ANXA2 CYSTM1 VSIG1 GFUS ATP5PO COX5A GMDS BAX AKR7A3 PPIB RPS6 ETHE1 VDAC1 NAPRT CYC1 TMEM134 DECR1 FXYD3 ATP5PB UQCRH RHOA SPINK5 C19orf33 PRELID1 LGALS9 TSPAN8 SH3BGRL3 ANXA10 MICOS10 S100A6 ETFB RPL18 PLAC8 PFN1 CA2 MYDGF IL1R2 EPN1 BLVRB AGR2 UQCRC1 RPS27L CHCHD10 SSR3 CLIC1 CTSE ETFA CHMP2A ALDH2 KDELR1 TSPAN1 TMEM54 UQCR10 PLLP LAD1 TXNDC17 AXDND1 EIF3K MMP28 TRNP1 IQGAP2 CFL1 CAPNS1 LGALS4 PYCARD CBLC COX8A

Column: cd-23-0857_table_s4_suppst4.xlsx-Epithelial_B-pEpi4_B_shared
Genes (95): CYSRT1 SPRR2G KRT24 SLURP2 SLPI S100A12 IL36A KRT78 GBP6 CLDN34 HEPHL1 SERPINB13 ZNF185 SPRR2E TMPRSS11D AQP3 CSTB CAPN14 PI3 DSG3 SPRR2D TMPRSS11E PKP1 APOBEC3A KRTDAP CALML5 SERPINB3 VSIG10L S100A7A UPK3BL1 SPRR2A KRT4 SPRR2B RAET1L CNFN LY6D KLK13 CALML3 TGM1 SLURP1 TGM3 KRT6B CRCT1 TMPRSS11B CLCA4 TMEM40 KRT6A S100A9 KRT6C SBSN SPRR1A GPR15LG MAL RHCG MAB21L4 ALDH3B2 DUOX1 LYPD3 TMPRSS11F CRNN BNIPL DMKN SPRR2F HOPX BPIFC CLDN17 S100A7 SDC1 CRABP2 SPRR1B SULT2B1 SCEL KLK9 KLK5 S100A8 IVL KRT13 PLA2G4E A2ML1 PRSS27 ASPG RNASE7 IL1RN SPRR3 IL36RN SAMD9 WFDC5 PPL GLTP CSTA EVPL FMO2 KRT16 CLCA2 ALOX12B

Column: cd-23-0857_table_s4_suppst4.xlsx-Epithelial_B-pEpi5_B_shared_normal
Genes (88): PAH MFAP2 AOC1 BAALC TAGLN3 DCLK1 LYG2 MAD1L1 JSRP1 FBLN7 SMAD9 BARX1 COL22A1 SOHLH1 RET RGS4 PDE10A KLK12 VGF GNAI1 PRSS21 GRIN2C PARM1 PELO KRTAP5-3 TTC39C LDLRAD4 SEC11C GRP NPPA HEPACAM2 NRN1 LSAMP SDC2 TMEM176B RBFOX1 CALCA TAAR1 SCG2 SELENOP TOX2 EFCC1 GOLPH3 SKAP1 CADM1 OGDHL UCHL1 IFT57 BTG1 CNRIP1 NSG2 RAMP2 ELMO1 SYT4 ATP1A3 MS4A8 SNCA IRS2 CPE PTPRN POU6F2 ITGA1 CLDN11 SCGB1D2 ISL1 C18orf32 SCG3 SAP25 OR51E1 C2CD4B CHST9 CA6 CELF4 CRTAC1 KRT40 AK5 PCDH20 HOXB6 NALF1 LY6H CTHRC1 SEZ6L TARS1 GPX7 PCSK2 CD99 HOXB5 ARMH1

Column: cd-23-0857_table_s4_suppst4.xlsx-Epithelial_B-pEpi6_B_shared_FU1
Genes (93): GABRB1 S100A4 TMA7 RAB11FIP1 RPS2 LCN15 BMP4 ADIRF GGH CCND2 IFT172 LIF RACK1 NRTN GSDMA SNORC TACR2 FGFRL1 CD177 IFITM3 TRAF5 RUBCNL HUNK ATP5ME KLK1 RGS12 HEXD VIL1 AXIN2 STK32C ZNF703 VCL DPEP1 LRP8 CHRNA7 PSME1 EIF3A CRAT MEGF6 EPHB3 PCCA TST SLC12A2 KREMEN1 LGR5 DDX21 CDX1 RPL34 RPS27 ITGA6 SMIM3 STK38L CEMIP EPHB2 NOXO1 KCNQ1 APBB2 PTGS2 TMSB10 RPL36 ZNF511 GALNT9 RIN1 HYAL3 RPS29 PLA2G4A RPL37A TMC8 TSNARE1 PON2 IL15 PRXL2C MAP3K8 KIF26A ADGRB1 RHOB JCAD KLHDC4 OSBPL5 PPA1 NET1 PLA2G2A IFITM10 SUPT4H1 RPL4 ARID5B BIK RPS20 ASCL2 RPS6 RPL12 F10 PARP10

Column: cd-23-0857_table_s4_suppst4.xlsx-Epithelial_B-pEpi7_B_shared_basaloid_KRT15_TP63
Genes (99): CAVIN1 SOX15 DSC3 TP53AIP1 NRARP GJB6 HSPB8 LY6D CLCA2 THBD LGALS7B CRYAB BNC1 NFE2L2 SERPINB2 TGFB1 GJB2 WNT10A SERPINB5 KRT5 SESN3 SFN FGFBP1 BPGM TINCR AQP3 TNC ADH7 TMPRSS11A KRT6A PRNP PDPN DLK2 NPR3 NSG1 CAV1 KRT15 SLC1A3 DUSP7 GLTP DENND2C TP63 ID3 ZFP36L1 RNF152 TMPRSS11D NRG1 DSG3 COL17A1 DLX2 PMAIP1 S100A2 PTPN13 KRT13 THSD4 IL20RB DUSP1 PERP LGALS7 CLEC2B IRX4 ANXA8 LYPD3 PITX1 RAB38 CRABP2 GBP6 HSPB1 SNAI2 ATP1B3 COPZ2 VSNL1 BST2 TMEM158 CXCL14 BGN CALML3 PRRG4 ACKR3 ARL4D RND3 IQCJ-SCHIP1 CFAP251 GPNMB PKP1 CDH13 KRT14 IFFO2 CSRP2 FAT2 CERS3 IGFBP6 PTHLH ANXA8L1 FZD10 FABP5 FRMD6 DAPL1 PTPRZ1

Column: cd-23-0857_table_s4_suppst4.xlsx-Epithelial_B-pEpi8_B_unique_APOE
Genes (89): GTSF1 LCP1 FABP3 FGB MFGE8 PAGE2 DUSP9 IGF2BP1 GPR161 FGG ZNF114 GSTA2 DEFB1 HSD17B14 VTN DIO1 NLRP7 LRP2 LRFN1 RGN PHGDH RAC3 PLTP GSTA1 GPC3 IFI30 CLEC2L VCX2 OAT CALD1 TRIM50 MID1IP1 NLRP2 HP NR1H4 RND2 OLR1 TUBB4A AMHR2 APOE CD7 C1R IDH1 APOA2 GAMT SLC13A5 DMKN GJA1 APBB1IP PPP1R14A VCX ERAL1 SPP1 LAMA1 SULT2A1 FGA TF SUGCT LARP6 CAPN3 FKBP10 C1S SUN3 CCL26 AP1M1 CPN2 FCER1G APOC3 UBE2M TSPYL6 VAT1 ANGPTL3 SPON2 APOA1 PRAME COX7B2 ENAH LAYN ZNF208 FOLR3 APOC1 KANK4 FN1 LDHB FSCN1 CHST13 SLC12A3 APOA5 GSTA4

Column: cd-23-0857_table_s4_suppst4.xlsx-Epithelial_B-pEpi9_B_shared_parietal_ATP4A_ATP4B
Genes (88): LIFR HSPB7 TMEM132B GRIA4 ZNF385B SLC26A7 SYNE1 RGMB CPEB4 ATP1B1 FGA GHR CLIC6 TFR2 SLC25A4 DUSP19 LHFPL7 FNDC5 CLCNKA IGFBP5 SLC60A1 RAB11FIP2 PXMP2 CDH2 GLUL IGFBP2 IDH2 SIK2 SLC9A3 DUSP4 SLITRK4 CYB5R1 CCKBR COL2A1 ITIH5 SLC26A9 ESRRG HRH2 ATP4B SLC4A2 CKMT2 ATP4A RBPMS2 TRIM50 CKB CTXND1 TPD52L1 ESRRB ALKAL2 ETNPPL SMIM38 FRMD1 CPM KCNJ15 HPN CPA2 GABARAPL1 ECI2 MYRIP DACT1 SLC16A7 GUCA1C KCNQ1 APOBEC2 FGD4 PTGER3 PPP2R3A XYLT2 SIGLEC11 CKM SULT1B1 RELL1 RAP1GAP GBGT1 CHST3 GADD45B KCNE2 CBLIF KCNJ16 IL6ST FLRT3 GPR155 PLCXD3 LRIG1 PDGFD G0S2 AQP4 GREM2

Column: cd-23-0857_table_s4_suppst4.xlsx-Epithelial_B-pEpi10_B_shared_proliferation
Genes (100): BUB1B BUB3 KIF20B GTSE1 UBE2C OIP5 CENPK RACGAP1 SPAG5 CDCA2 DIAPH3 KIF14 TPX2 CDK1 TK1 PIMREG H2AX CENPW TYMS TROAP NCAPD2 UBE2T ASPM CDKN3 CKS2 CENPE TUBB KIFC1 CCNB1 CEP55 UBE2S MYBL2 H2AZ1 LMNB1 CDCA3 NUSAP1 MKI67 HMGB2 KIF2C BIRC5 KNSTRN DLGAP5 PCLAF PBK TMPO PRC1 SGO2 CENPA HMGB1 NDC80 KPNA2 ECT2 CKAP2L SMC4 HMGN2 PLK1 HJURP FOXM1 NCAPG TACC3 KNL1 PTTG1 RRM2 ANLN CCNB2 HMMR RAD51AP1 TUBA1C DEPDC1 AURKB CKAP2 ARHGAP11A KIF4A AURKA CENPF SPC25 CKS1B BUB1 DTYMK SACK1D TUBA1B PSRC1 CCNA2 TOP2A MAD2L1 SGO1 CDCA8 KIF22 KIF11 TUBB4B NEK2 NUF2 SKA3 CDC20 KIF23 TTK NCAPH CKAP5 ZWINT KIF20A

Column: cd-23-0857_table_s4_suppst4.xlsx-Epithelial_B-contaminant
Genes (77): SCGB2A1 SSTR2 FFAR1 PDK3 SLC22A17 PRKAR2B PCSK2 C22orf42 KIAA0319 CD52 SORCS1 HMGCLL1 NEUROD1 PTPRN LY6H MBOAT4 KCNK17 PDK4 FYB2 CLTRN TRPC4 TMOD1 SCG3 KCNN3 CD79A PAX6 CRYGB PCSK1 CRYBA2 SUCNR1 CRYGD GRPR GLT8D2 MS4A8 JCHAIN WNT4 RFLNB CPE SNRPN CASR KCNK16 ERO1B FEV GPX3 VSTM2L BAIAP3 KLHL6 GRIA3 GPR142 GSG1L DERL3 MAP6 LOC102723407 CHGB SCG5 NKX6-3 RCAN2 SHISAL2B TMEM190 LDOC1 FCRL5 KCNMA1 TSPAN2 GNG2 DIRAS3 FCRL2 RFX6 OR52N5 RTN1 PAM PCSK1N TNFRSF17 TCEAL2 LILRB1 MZB1 EGR4 GAST

Column: cd-23-0857_table_s4_suppst4.xlsx-Epithelial_B-pEpi12_B_shared
Genes (98): APOA4 HEBP1 C8G FABP2 FOLH1 MEP1B CDHR2 ENPP7 ERICH4 AQP10 TMEM253 SLC51A DGAT1 TMPRSS15 MTTP MGAM RBP2 CREB3L3 TM4SF5 MME CES2 SLC35G1 TTC36 ACE SLC52A1 TREH HSD17B2 MOGAT2 CBR1 BTNL8 DHRS11 PRAP1 MEP1A MYO7B C1orf115 CHP2 CIDEC SLC2A5 FABP1 CIDEB XPNPEP2 UGT2A3 C11orf86 BTNL3 PHGR1 TMEM82 EDN3 TM6SF2 APOB GPA33 SLC5A1 NHERF4 C3orf85 ALDOB SMLR1 SLC15A1 GDA DHDH SULT1A2 ADH4 AMN TM4SF20 MYO1A AKAP19 SI SMIM24 CDHR5 PPP1R14D EPHX2 CYP4F2 APOBEC1 CYP3A4 SLC26A3 ACY3 OTOP3 PCK2 CHST5 ANPEP SULT1A1 UGT1A1 LEAP2 PCK1 SLC13A2 SLC51B SLC6A19 MYO15B ALPI HPGD CLDN15 MS4A10 CYBRD1 C1QTNF12 KHK ACE2 SLC28A1 CEACAM20 SLC5A9 APOA1

Column: cd-23-0857_table_s4_suppst4.xlsx-Epithelial_B-pEpi13_B_shared_FU1_ASCL1
Genes (95): SCG5 RTBDN SGSM1 SLC7A14 NUPR1 CNKSR3 MARCKS NEB YPEL3 TMEM255B PEG10 CMIP INA ATXN2L TTLL7 SCGN RIC3 CEP15 PTOV1 ASCL1 SERPINF1 FGF14 OTULINL MAP1B A1BG CDK5RAP1 HSPA2 RBM38 OR51E2 KCNH6 EEF1A2 CRMP1 UBE2E2 SEC11C DDC PEX5L MPP1 RO60 MTSS1 CADPS SLC38A11 SRRM4 INSM1 BTBD3 MEAF6 CALY CT45A1 NARS2 GULP1 CBFA2T2 CACNA1A MLF1 BEX4 KCTD12 RIMS2 JAM3 BEX1 PPP1R1A MAZ NOVA1 VWA5B2 RETREG1 SERINC1 ELAVL4 SYT1 KIF5C ANXA13 QPCT TMEM59 DNAJC12 RAB3B DLL1 BEX2 TUSC3 HES6 SEPTIN1 ENO3 TUBA1A SCN3A STMN2 ID2 SLC36A4 ID4 PRUNE2 BCAM ARHGEF7 WFDC2 SLC9D1 CDKN2C NR2F1 TOX TNNT1 HOXB8 ST18 PFN2

Column: cd-23-0857_table_s4_suppst4.xlsx-Epithelial_B-pEpi14_B_unique_KLK6_KRT7
Genes (97): CLDN6 SVIL RNASET2 CRIP2 ARHGAP23 PLAAT3 SLC25A39 PDCD5 CAPG EVA1B ITGA3 PYGL VGLL1 EREG CMTM8 MXRA8 CDKN2A EIF4EBP1 SYNE4 PLAT LGALS3BP MTA1 TLCD1 KLK8 WNT11 RHOD RCN2 FASN EMC4 UPK2 CTSZ CDA NUP210 PSMB1 SLC16A3 PADI1 IL15RA PLEKHF1 CAV2 NR2F2 SYNGR2 CERCAM EPHX3 SRM RBP1 CTSL L1CAM TINAGL1 LSM14A NTSR1 LAMA5 CPNE1 RBM42 PKM CMTM6 MAB21L4 FAM133A PCDH7 LY6E RHOBTB3 MTAP GPX4 GPAT2 CAPS BCAT1 CST7 SLC2A1 TIMP2 ANXA1 ALDH1A3 PSORS1C2 ANXA9 AGRN VWA1 REXO2 LAMA4 EPS8L2 CTSD MMP7 MAGEB2 PLAAT4 TBCB ATP5MC1 PMEPA1 TMEM147 RARRES1 CAST UBE2Z FAM3C KLK6 CLIC3 KRT7 PTGES CMTM7 F3 DCBLD2 SLC75A1

Column: cd-23-0857_table_s4_suppst4.xlsx-Epithelial_B-contaminant_1
Genes (89): GABRE FBXO2 CFB YWHAB IL17C NEU1 CD47 CXCL3 ICAM1 BPIFA2 FNDC3B SAA2 HLA-DRB5 IDO1 SELENOM HLA-DQB1 CES1 POMP ORM1 MACROD2 OSER1 SLPI SLC2A6 PSMA7 SDC4 ST3GAL1 LCN2 TNFAIP6 CCL20 SGPP2 BID HLA-DRA C11orf96 PDIA2 DUOXA2 OSMR AKR1C1 SAA1 CD63 PFDN4 TNIP3 CYP24A1 CARHSP1 ADRM1 CHI3L2 UBD CD68 NNMT GLRX C3 ZC3H12A ORM2 WDR72 C1S HLA-DPA1 OGFR CTSA SERPINB4 CXCL1 S100A3 SOD2 BIRC3 NEU4 SAA4 TNFAIP2 KYNU PSAP UGT1A6 IL32 PSMB7 PI3 MSN GBP2 SERINC3 CD44 AK8 RTEL1 ZMYND8 SLCO4A1 WFDC2 ACSL4 GID8 PAEP SAT1 COL9A3 SERPINE1 CXCL8 PRR20G RILPL2

Column: cd-23-0857_table_s4_suppst4.xlsx-Epithelial_B-pEpi16_B_shared_KRT20
Genes (83): RPL35 RPL36A RPL36 H2AC16 MALRD1 CPNE7 DUSP5 NKIRAS2 PPP1R14A RPS12 RPS15 DBI RPL13 TMEM238 APRT RPL7A RPS3 AQP1 LRRD1 H2BC3 RPS26 KRT20 CLDN3 LGALS2 GADD45GIP1 RPS18 URAD EPB41L5 EIF1 RPS5 RPL30 EGFL7 TRAPPC5 SLC39A5 H3C12 RAB5C H2AC1 ANGPTL4 JUP CLDN4 CBR3 PFDN5 H4C8 HAAO TPGS1 KAT2A RPS24 REEP6 NDUFB9 H2AC11 KCTD5 TAF4B RPL41 RPL23A UPK3A MLXIPL NANOS3 NEFH HAP1 RPS9 H2AC8 CSKMT FKBP11 EGFR KRT10 MAFB CCDC85B RPL11 LSM7 H3C1 H4C2 ARL6IP4 TMEM141 RPS28 RPS21 REX1BD TRIM54 RPS19 RPL37 H3C8 MZT2A RPL12 RPL28

Column: cd-23-0857_table_s4_suppst4.xlsx-Epithelial_B-pEpi17_B_shared_gastric_mucosal_MHCII
Genes (95): GP2 HLA-DRA ELAPOR1 C16orf89 POU2AF1 PGC PDIA2 TENT5C PGA3 FMOD ANKRD37 LDB2 CXCL17 AGR2 LYZ ADH1C A4GNT ARHGAP24 FOLR1 HLA-DMA SYTL1 IL33 DCHS2 FOSB C6orf58 ADAM28 CREB3L4 CYSTM1 REG3A FBP2 ENTPD8 CITED2 HLA-DPB1 GADD45B PRR4 NPDC1 JUN PIGR FAM3B CAPN6 SPINK1 LIME1 SERPINA3 AQP5 LIPF TCN1 MUC6 MSMB ARHGDIG TESC HLA-DRB1 TFF2 RARRES2 CD74 SPDEF VSIG2 HLA-DPA1 HLA-DRB5 TMEM98 NUCB2 EGR1 MIA SCGB3A1 CA9 SOD3 LTF TNFSF13 SLC9A4 BPIFB1 REG1A MAGED1 TCEA3 PDILT UBB MUC5AC FAM3D DNAJB1 CD5 GPX8 SELENBP1 IER2 RPS4Y1 ZG16B HPN FUT9 CST3 HLA-DQA1 SELENOM GLUL CGREF1 RNASE1 SLC4A4 NHERF2 HLA-DQB1 IGFALS

Column: cd-23-0857_table_s4_suppst4.xlsx-Epithelial_B-pEpi18_B_shared_FU2
Genes (93): GRB7 NDUFB6 PTK7 PCSK9 PGAP3 TESK1 PSMD3 CKS1B ERBB2 KRT19 UBE2R2 HSP90AB1 UGT1A8 SRPK1 JUP IGFBP4 KRTAP4-1 AP1S1 APTX G6PD RNPS1 ACAT2 PPP1R1B BMP7 SMU1 MSMO1 CDC6 WDR77 AKR1C3 RRP36 NUDT3 WIPF2 EDNRB ORMDL3 TOP2A MED1 MEA1 ECHDC3 KRT10 DPM3 TLN1 DNAJA1 MRLN CCDC167 NUDT5 MPLKIP GLO1 TOPORS MSL1 PRSS3 MVD NOX1 NFX1 MIEN1 CNP TZMP1 HMGA1 PSPH IDI1 KRT23 CASC3 ACLY P3H4 TPD52L1 BZW2 CCT6A APOD SMARCE1 KRTAP3-1 CREB3 RARA QPRT MED24 TDO2 EFNA3 CHLSN CCT3 NT5C3B PPIA TOMM6 CYB5B NUTF2 CNPY3 NOL6 METTL26 STARD3 SNRPC SIGMAR1 THRA EIF1 HINT2 RPL27 FDPS

Column: cd-23-0857_table_s4_suppst4.xlsx-Epithelial_B-pEpi19_B_shared_adhesion
Genes (99): COXFA4L3 KCNK1 MUC13 GCNT3 RIOK3 SCNN1D TACSTD2 LIPH OPTN ITPKC DSG2 SEMA4B GALNT5 FA2H PLAUR HLA-E CLDN18 FLNB PLIN3 CHAC1 CEACAM6 LRP10 CGN SH3BGRL3 EMP1 IL1RN ISG20 CD59 SERPINB7 IL32 CEACAM1 LMTK3 KLK10 SPNS2 ADGRF1 MUC17 NECTIN2 DHRS9 CFLAR RRAS PPARD CXCL16 CD9 GPRC5A PRSS22 PLAU KRT17 LYST SAMD9 CEMIP ITGB4 EPS8L1 RALGPS2 PTPRH LAMA3 ITGA2 CCNG2 RHOF IL2RG RAB11FIP1 TINAGL1 SNX9 LMO7 SDR16C5 SDCBP2 B2M CLDN23 FAM25A CDCP1 IFNGR2 ANXA2 IRF7 CEACAM5 OAS1 UPP1 CRB3 TMPRSS2 TMCC3 COL6A1 PCDH1 TMBIM1 H2AC6 SEMA7A VNN1 TM4SF1 RHOC SLC6A14 CST6 HK2 PLA2G2F EPCAM PRSS8 SPINT1 LAMC2 MXD1 CD55 LAMB3 FHL2 PLEC

Column: cd-23-0857_table_s4_suppst4.xlsx-Epithelial_B-pEpi20_B_shared
Genes (72): BASP1 PNMA8A BNIP3 LIN28B CRH SPSB4 PSG9 LRRC4B TNNT3 FEZ1 SLC18A3 CDH10 IGFBP3 SLC2A3 TMEM52B C1orf105 OLR1 COL4A1 PSG8 CDKN1C EBI3 SPARC ACTC1 GJA5 PSG5 DPPA3 FBLN1 KCNE5 XAGE2 TUNAR TDRD12 C1QTNF6 CENPVL3 HAND1 PSG4 LTA SLC6A2 CT45A5 ANKRD1 GATA3 C20orf141 SLC27A6 SYCE1 FABP7 SLC1A3 MFAP5 SIGLEC6 PLAC9 ERVH48-1 TRIM55 CT45A1 L1TD1 TRIM6 GPR146 CLIC4 AJAP1 PTN PEG3 NPPB CSF2RA NKX2-4 MYCT1 MAP1LC3C CMTM3 EZHIP MS4A13 XAGE3 FSTL1 WNT7A PSG11 HSD3B1 OPRK1

Column: cd-23-0857_table_s4_suppst4.xlsx-Epithelial_B-pEpi21_B_shared_FU1
Genes (84): MAGEA6 ANKIB1 ZNF318 NDUFC2 YIPF3 ERBB2 MRPS10 PRDX4 CLNS1A RPL7L1 TESC CSF3 PLXDC1 VPS50 RBM48 SLC35B2 FZD1 TOMM6 KRIT1 TAF8 MYL9 TPM2 CDK6 RRP36 HSP90AB1 CLPTM1L PEX1 DNPH1 DGAT2 TRPV2 BUD23 SNPH ABCB5 TNFRSF11B MIEN1 PEX39 POLR1C ARCN1 APLP2 ERVW-1 ALYREF LAMP5 PAK1 TMEM63B MEA1 ARSL PRCP CIBAR1 ABRACL TAGLN FOXP4 C6orf132 PPP1CA MRPS18A ZDHHC24 FAM133B VKORC1L1 XPO5 PTK7 LRP5 GTF3A CASK MRPL14 FLNA CTNNB1 VEGFA MAD2L1BP CXCL5 ARHGAP6 KMT2A TMEM45B CSAG1 MAGEA12 MORC4 CDC5L PPP2R5D MRPL2 NT5E CCL20 MRPL36 BYSL FKBP1A CNPY3 EI24

Column: cd-23-0857_table_s4_suppst4.xlsx-Epithelial_F1-pEpi1_FU1_shared_KRT13_KRT4
Genes (92): ALOX15B RGMA RHOV ABTB3 DSP NSG1 AQP3 ENDOU DSC3 CLCA2 FAT2 KRT6A DAPL1 CAPNS2 KRT6C PTN CSTA CYP4B1 ANXA8L1 SFN UGT1A7 ANXA8 ZNF750 PGD CALML5 NECTIN1 PTGS1 TRIM29 KRT5 GRHL3 RAET1G FRMD6 TPD52L1 SLC39A2 LGALS7B SBSN GPR15LG LGALS7 PITX1 ALDH3B2 CRABP2 DSC2 NMU SERPINB11 CLEC2B HSPB1 S100A2 NIPAL4 PKP1 KRT13 PDLIM4 KLF8 SYNGR1 GBP6 GJB5 IL20RB CYP4F22 GJB6 LYPD3 DUOXA1 CXCR2 KRT4 GJB2 ZNF385A KRT6B SERPINB3 ADH7 TENT5B BBOX1 IVL SACK1C KCNK7 DSG3 FABP5 ARHGAP23 MPZL2 SUSD4 FOXN1 DYNAP RRAGD FGFBP1 RHCG TMEM79 LY6D S100A14 CALML3 PERP NOTCH3 KLC3 JUP CSRP2 BARX2

Column: cd-23-0857_table_s4_suppst4.xlsx-Epithelial_F1-pEpi2_FU1_unique_IL19_KRT24
Genes (87): SLC24A4 TOB1 DENND2C IL36RN YOD1 RALGDS AMOTL2 KLK5 NXN RIPK4 SERPINH1 SBK3 RND3 DHRS9 KLK8 PORCN P2RY1 VASN DUSP5 EREG ADM APOBEC3B TSC22D2 PAX9 FAM78B SLC6A14 TSPAN6 DNAJB6 C15orf62 HSPB8 CRADD DUSP10 ICAM1 KRT16 RASGEF1B MAP3K4 CNGB1 SESN2 PMAIP1 B3GNT6 ECHDC3 APOBEC3A ADORA2A IL4R B3GNT5 RGSL1 LYPD2 FAM89B ARL4C SLURP2 KRT24 CYSRT1 DUSP14 TP53INP2 GPRC5A TSPAN10 SLCO4A1 TUBB6 IL19 KRT17 BCL6 BPGM ZFAND2A CRYAB SERPINB13 UBE2H TMPRSS11E EVC2 AVPI1 RECQL NOXO1 CAPN14 LRG1 HES4 EHF NECTIN4 ZNF426 MB RIOK3 KLK6 TIMP2 TP53BP2 HMOX1 IL36A PLSCR1 SH2D1B CRYM

Column: cd-23-0857_table_s4_suppst4.xlsx-Epithelial_F1-pEpi3_FU1_shared_adhesion_KLK10_MSLN
Genes (97): CD59 SERINC2 ARPC1B CFAP20DC SH3BGRL3 PCDH1 RRAS KRT19 CD82 FA2H NICOL1 REEP3 ADAM9 TSPAN1 AKAP12 ITGB1 MGLL CTSE ANXA10 HTR2B SERPINB6 PPIC GDPD3 TMEM265 BACE2 MSLN CYBA KLK11 CD9 TSPAN8 EMX1 SLC16A5 EPCAM S100A6 MUC20 SMIM31 TMEM45B ANXA2 PLEC S100A16 PYCARD CIAO2B RHOC ANXA3 KLK10 MVP AK1 SPINT2 DSG2 CTNNA1 TM4SF1 CES2 LAMC2 ACAA2 ARL6IP5 CD63 AHNAK2 HSPG2 LRP10 EFHD2 CDH1 RTL1 CDH17 ANXA13 TAX1BP3 IL2RG RNF128 B2M CST6 RHOF GPRC5A ANXA4 PDLIM2 CXCL16 TSPAN3 CEACAM6 TIMP1 ITGB4 KRT8 CTSB HLA-A SDR16C5 XRCC4 MUC17 MFGE8 SYT13 SH3KBP1 NQO1 TNFRSF12A CLDN7 GPC1 ABHD2 CYSTM1 CD55 MYL12B LMTK3 HEPH

Column: cd-23-0857_table_s4_suppst4.xlsx-Epithelial_F1-pEpi4_FU1_shared_B
Genes (95): RPS7 TMEM230 RPS19 RPS28 PSMA2 TOMM7 REG1A PPP1R14B LSM7 EEF1D CCT6A TXN RPL10 COXFA4 ITPA REG1B LSM4 RPS8 RPS18 ADISSP RPP21 EIF3K COX6C DDRGK1 RPL8 RPL6 ASCL2 RPLP2 LAGE3 UQCR11 REEP5 PPIA RPL23A SLC27A5 TMEM147 RPL39 RPL18 POLD2 RPL35 THEM6 MRPS26 KRTCAP2 RPLP0 EBPL MRPL4 FAU CHCHD2 CD81 SNRPB RPL41 RPL36 TMEM179B RPL11 YIF1A RPS27A RPS23 RARRES1 NOX1 RPS15 PRELID1 MALSU1 RACK1 GTF3A RPS16 POLR2I RPL18A SNRPD2 GGCT EBNA1BP2 RPS13 RPL28 ATP5F1D TIMM13 EXOSC5 PSMF1 NACA NDUFB9 RPLP1 RPL30 MRPS24 RPS5 MRPS17 DCXR PRDX4 CCDC85B SRM LSM5 RPS21 NOP56 CYC1 IDH3B CD320 FAM174C RPL12 KRTCAP3

Column: cd-23-0857_table_s4_suppst4.xlsx-Epithelial_F1-contaminant
Genes (60): PCSK1N PGLYRP2 FCRL5 TSPAN2 XKR4 C6orf58 SSR4 ODAD2 DRD2 TAAR1 SLAMF7 GYPC C4B HERPUD1 KCNA3 SCG5 TENT5C TAGAP MZB1 FOXP3 RADX CD79A CTSW SORCS1 AMPD1 C19orf81 SYT14 FBLN7 ADGRA1 TNFRSF13C LY96 GRIA3 DERL3 TNFRSF4 DCX SCGB2A1 GABRG2 CSDC2 FCRL2 CLTRN TMEM196 SLCO4C1 TCEAL2 PRKAR2B CD38 TMEM156 EMP3 SHISAL2B SHC4 ABCB4 PNOC C1QL2 JSRP1 VNN2 IL21R SASH3 VIM RGS4 IL10RA SMIM41

Column: cd-23-0857_table_s4_suppst4.xlsx-Epithelial_F1-pEpi6_FU1_shared_basaloid_KRT15_TP63
Genes (95): IQCJ-SCHIP1 CAVIN1 CDHR1 KRT5 PDPN GEM ACKR3 NTRK2 COL7A1 NRG1 FJX1 COL17A1 CCL2 TFAP2B BGN DST FZD10 PLCD4 COL18A1 BNC1 ATP1B3 WNT4 DSC3 SESN3 NR4A2 HCAR3 NGFR BST2 HLF FST S1PR5 SNAI2 IRX4 CCN1 SCPEP1 TP73 IL20RB GPNMB PKIA CCDC3 CSRP2 PRRX1 CYYR1 MCC TP63 OLFM2 WNT10A RGMA MRC2 GJA1 CX3CL1 GLI3 TP53AIP1 SMO TNC MOXD1 CALD1 IL1R2 EFEMP1 ARK2C KRT15 CH25H CDH13 DLK2 CERS3 PRNP KRT14 EDNRA PHYHIP CYP11A1 KRT31 CXCL14 CHL1 SULF1 SLC27A6 PTPN13 NPR3 LAMP3 THSD4 ZNF331 KRT32 RYR1 BOC GSDMC THBS2 ARL4D SOX15 LTB4R2 SLC1A3 TSLP CAV1 MPPED2 IFFO2 NCS1 WNT5A

Column: cd-23-0857_table_s4_suppst4.xlsx-Epithelial_F1-pEpi7_FU1_shared
Genes (99): SI PIGR VIL1 APOBEC1 SLC39A5 LGALS4 RGS2 ACAA1 CREB3L3 MEP1A SLC6A19 REEP6 SMIM24 LIPA FAM3C GNA11 MOGAT2 DHRS1 PHGR1 SLC25A37 GSTA1 SMLR1 GLRX RBP2 TKFC FBP1 PDZK1 TMPRSS15 EPB41L3 ADIRF MME ADH4 GPD1 SLC7A9 TM4SF4 CMBL SLC51B GDA CBR1 HEBP1 ALDOB DHRS11 SCP2 CDHR5 AADAC ACY1 PEPD MTTP MALL SULT1A1 CYBRD1 AKAP19 SLC5A1 SULT1A2 MOGAT3 CES2 SLC67A1 SLC35G1 CYP27A1 KRT20 ANPEP FABP1 ACE2 TMEM253 MAOA GSTA2 PTGR1 FABP2 SLC2A2 C11orf86 C3orf85 TMEM256 UGT2B17 OAT AKR7A3 DGAT1 ACSL5 MGST3 TDP2 OTC SULT1E1 SULT1B1 PCK2 OTOP3 TTC36 XPNPEP2 CDH17 ABCG2 CRYL1 KHK MS4A10 ANKRD40CL UGT2A3 MALRD1 SLC51A CHP2 PEBP1 HSD17B2 MYO1A
